Paper: PMC12428434
Source: Rummagene, which extracts columns of genes from supplementary tables. Genes are given as human symbols even where the study used another organism, and not in the table's order.

Column: ijms-26-08317.nxml-Table_3-Unnamed_0
Genes (13): MT-CYB MT-ATP8 MT-ATP6 MT-ND6 MT-ND2 MT-ND5 MT-ND4L MT-ND3 MT-CO2 MT-ND4 MT-CO3 MT-CO1 MT-ND1
